Paper: PMC3540823
Gene lists read by software from the paper's tables and supplementary files (Rummagene). Names were converted to human gene symbols, whatever the organism studied; row order is not kept.

Column: v1.xml-Table_1-Receptor
Genes (5): MC1R, MC2R, MC3R, MC4R, MC5R
